Paper: PMC8120297
Source: Rummagene, which extracts columns of genes from supplementary tables. Genes are given as human symbols even where the study used another organism, and not in the table's order.

Column: DataSheet_8.xlsx-Table_S2-Unnamed_11; DataSheet_8.xlsx-Table_S3-Table_S5_SNVs_indels_fusions_as_well_as_copy_number_mutations_CNVs_of_62_potential_driver_mutation_genes_identified_in_plasma_samples
Caption: higher than 99.60% among all samples. The mean insert size was 311 bp ( **Supplementary Table 1**)  Click here for additional data file
Genes (163): ABCA13, ACVR2A, ADAMTS9, ADCY2, ADGRG4, ADGRV1, AHNAK2, ALK, AMPH, ANK3, APOA2, APOB, ASXL3, ATM, ATP10A, ATP2A3, ATP5MC1, ATP8B4, ATR, BDP1, BPTF, BRCA2, CACNA1C, CACNA2D4, CAPN14, CDH7, CDH9, CEBPB, CHD1L, CHD7, CNR1, CNTN6, COL11A1, COL12A1, COL3A1, COL4A1, CREBBP, CSMD1, CSMD2, CSMD3, CTNNB1, CUBN, CUL9, DCC, DDX60, DHRS1, DNAH10, DNAH14, DNAH17, DNAH3, DNAH5, DNAH7, DNAH8, DNAH9, DOCK10, DSCAML1, DYNC1H1, EGFR, ELK1, EPB41L3, ERBB3, EVC2, FASLG, FAT3, FCGBP, FGFR2, FRAS1, FSIP2, GABBR1, GXYLT1, HDAC2, HERC1, HGF, HIVEP2, HMCN1, HSPG2, HUWE1, IGF1R, ITPR3, JAK1, JHY, KCNH8, KIT, LAMA1, LAMA4, LAMB1, LCK, LEPR, LRFN5, LRP1B, LRP2, MACF1, MAGEC1, MAPK13, MAPK7, MAPK9, MEF2C, MEGF10, MET, MMRN1, MRGPRX1, MTOR, MUC16, MYH6, NAV3, NEB, NFKB1, NGFR, NOTCH1, NUP107, OBSCN, OR5AP2, PCDH7, PCDH9, PCDHA6, PCLO, PLXNA4, PPP2CB, PPP2R1A, PROM1, PRRC2B, PRTG, PRUNE2, PTPN11, PTPRB, RANBP2, RIMS1, RPS6KB2, RYR1, RYR2, RYR3, SCN3A, SDK1, SERPINE1, SHISA2, SPEG, SPTA1, SPTB, STARD9, SYK, SYNE1, TBCK, TECTA, TMEM141, TOGARAM2, TP53, TPO, TRIO, TRPV5, TSC1, TSR1, TTN, UBB, USH2A, VAV2, VAV3, VGLL2, VIM, WDFY3, WDFY4, XIRP2, YWHAB, ZNF469

Column: DataSheet_8.xlsx-Table_S4-Unnamed_12
Caption: higher than 99.60% among all samples. The mean insert size was 311 bp ( **Supplementary Table 1**)  Click here for additional data file
Genes (164): ABCA13, ACVR2A, ADAMTS9, ADCY2, ADGRG4, ADGRV1, AHNAK2, ALK, AMPH, ANK3, APOA2, APOB, ASXL3, ATM, ATP10A, ATP2A3, ATP5MC1, ATP8B4, ATR, BDP1, BPTF, BRCA2, CACNA1C, CACNA2D4, CAPN14, CDH7, CDH9, CEBPB, CHD1L, CHD7, CNR1, CNTN6, COL11A1, COL12A1, COL3A1, COL4A1, CREBBP, CSMD1, CSMD2, CSMD3, CTNNB1, CUBN, CUL9, DCC, DDX60, DHRS1, DNAH10, DNAH14, DNAH17, DNAH3, DNAH5, DNAH7, DNAH8, DNAH9, DOCK10, DSCAML1, DYNC1H1, EGFR, ELK1, EPB41L3, ERBB3, EVC2, FASLG, FAT3, FCGBP, FGFR2, FRAS1, FSIP2, GABBR1, GXYLT1, HDAC2, HERC1, HGF, HIVEP2, HMCN1, HSPG2, HUWE1, IGF1R, ITPR3, JAK1, JHY, KCNH8, KIT, LAMA1, LAMA4, LAMB1, LCK, LEPR, LRFN5, LRP1B, LRP2, MACF1, MAGEC1, MAPK13, MAPK7, MAPK9, MEF2C, MEGF10, MET, MMRN1, MRGPRX1, MTOR, MUC16, MYH6, NAV3, NEB, NFKB1, NGFR, NOTCH1, NUP107, OBSCN, OR5AP2, PCDH7, PCDH9, PCDHA6, PCLO, PIK3CD, PLXNA4, PPP2CB, PPP2R1A, PROM1, PRRC2B, PRTG, PRUNE2, PTPN11, PTPRB, RANBP2, RIMS1, RPS6KB2, RYR1, RYR2, RYR3, SCN3A, SDK1, SERPINE1, SHISA2, SPEG, SPTA1, SPTB, STARD9, SYK, SYNE1, TBCK, TECTA, TMEM141, TOGARAM2, TP53, TPO, TRIO, TRPV5, TSC1, TSR1, TTN, UBB, USH2A, VAV2, VAV3, VGLL2, VIM, WDFY3, WDFY4, XIRP2, YWHAB, ZNF469

Column: DataSheet_8.xlsx-Table_S5-Unnamed_8
Caption: higher than 99.60% among all samples. The mean insert size was 311 bp ( **Supplementary Table 1**)  Click here for additional data file
Genes (10): ACVR2A, ADGRV1, COL11A1, FASLG, GABBR1, JAK1, MAGEC1, MUC16, PCLO, TBCK
